Paper: PMC11231076
Gene lists read by software from the paper's tables and supplementary files (Rummagene). Names were converted to human gene symbols, whatever the organism studied; row order is not kept.

Column: fimmu-15-1424197.nxml-Table_3-Detail
Genes (20): KRAS, ROS1, FDX1, BRAF, RAD51, RIPK1, SIRT1, ALK, NFE2L2, CTLA4, ACSL4, RIPK3, BRCA2, TP53, MET, GSDMA, BECN1, BRCA1, BCL2, BAX
